Gene lists read by software from the paper's tables and supplementary files (Rummagene). Names were converted to human gene symbols, whatever the organism studied; row order is not kept.

Genes (5): ACTB, CTH, EARS2, MTO1, TRMU
Column: supp_ddt309_ddt309supp.docx-2-Unnamed_0
Caption: Supplementary Data

Paper: PMC3889809
